Paper: PMC6177485
Source: Rummagene, which extracts columns of genes from supplementary tables. Genes are given as human symbols even where the study used another organism, and not in the table's order.

Column: 41467_2018_6684_MOESM3_ESM.xlsx-Update_correct_for_sex-Gene_symbol
Caption: on DESeq2 rlog transformed raw counts of oMG day 38, oMG day 52, adult MG**1**  Supplementary Data 1
Genes (124): ADAM32, ADGRE3, AKAP7, AKR7A2, ALOX15B, AP1M2, APOL4, ARHGEF39, ARPP21, AZU1, BAIAP2L1, BORCS8, BPI, BSCL2, BSN, BTBD9, CA10, CABYR, CACNG7, CCDC18, CD1B, CD209, CDH4, CDHR1, CDX2, CLBA1, CLEC1A, CLYBL, CNTN5, COCH, COL13A1, CRYZ, CTDP1, CXCL13, CXCR1, DACH2, DCAF4L1, DET1, DLEU7, DSCAM, EHF, EML5, FAM81A, FARSB, FSIP1, GAD1, GATC, GJB1, GKAP1, GPLD1, GVQW3, HBA1, HBA2, HLA-DQA1, HLA-DQB1, HOXA7, HSD17B1, HTR1E, IGFBP7, IL1R2, INHBE, ISG20, KCNJ14, KLLN, LCMT2, LILRA3, LMNTD2, LRFN2, LRIF1, LRRC24, LRRIQ1, LTB, M1AP, MAP9, MARK1, MEX3D, MICOS10, MMP8, MRO, MS4A6E, MT1H, MTTP, MUC4, NAPSA, NENF, NKAIN1, NOTCH4, NPHP1, OASL, PARD6A, PDCD2L, PIMREG, PLAAT5, PLPP1, PPP1R13L, PRKD1, PTGDR2, RPP38, RTL1, RTL9, SEC16B, SELENOM, SFRP5, SLAMF6, SOX10, SPATA25, SYNPR, TMEM198, TMEM255A, TMEM81, TMOD1, TNFAIP1, TNFRSF10A, TRPM3, TTN, TTR, VAX2, VSTM4, XKR6, ZNF17, ZNF790, ZNF879, ZNG1E, ZSWIM3

Column: 41467_2018_6684_MOESM3_ESM.xlsx-Update_correct_for_sex-Gene_symbol_1
Caption: on DESeq2 rlog transformed raw counts of oMG day 38, oMG day 52, adult MG**1**  Supplementary Data 1
Genes (130): ACD, ACKR2, AFP, AGTR2, ALK, ALPL, ANO1, ANXA3, APBA3, APCDD1L, APOL4, APOM, ARHGEF39, ASIC2, BCL2L15, CALHM5, CCN4, CCNJL, CD163L1, CD28, CD40, CDKL3, CDKN2A, CGB7, CHRDL1, CHRDL2, CLDN1, CLDN23, CLEC1A, CNFN, COL11A1, COL1A1, COL1A2, COL3A1, CORIN, DCST2, DCT, DCUN1D2, DGKI, EDARADD, EDN3, EFCAB8, EHF, EHHADH, ENAH, FAAH, FAIM, FAM90A1, FGF10, FLRT3, FN1, FREM1, GAR1, GDF9, GJA3, GKAP1, GLT1D1, GRIN2B, HBG2, HIP1R, HSD17B13, HSPA12A, HTR1E, HUS1B, IFT25, IGF2BP2, IGFBP4, LACC1, LRRC24, LRWD1, LY96, LYNX1, METTL5, MEX3D, MLLT1, MRPS11, MSX1, NLGN4X, NPAS3, PADI1, PCDH11Y, PCDHA3, PFKM, PHYHIP, PLSCR3, PNRC2, POU2AF3, PRMT9, PRND, PRRX2, PSMG4, PTGER3, PTPRD, RD3, RPP21, RRP36, RYR2, SAMD12, SGSM1, SLAMF6, SLC15A4, SLC25A34, SLC25A4, SLC5A10, SNX15, SPARC, SPATA18, STKLD1, STRIP2, STX2, SULT4A1, TCP10L, TEAD1, THAP11, THBS2, THRB, TNFAIP6, TNNC1, TRPC1, TRPM3, UCK1, WNT7B, ZDHHC11, ZFP37, ZNF214, ZNF239, ZNF410, ZNF484, ZNF70, ZXDA
